Source: Rummagene, which extracts columns of genes from supplementary tables. Genes are given as human symbols even where the study used another organism, and not in the table's order.

Genes (22): TNF, CREBBP, ZFYVE16, TGFB2, BMP8A, ACVR1, PPP2CA, RHOA, GREM1, E2F4, ACVR2B, TGIF1, BMP6, ROCK1, GDF5, ID4, SKP1, BMP7, ID2, ID1, FMOD, BMPR1A
Column: cancers-15-05086.nxml--Targets
Caption: increased or decreased in chemo-resistance are shown together with their predicted target mRNAs in **Table 2**  MicroRNAs and predicted targets within the KEGG pathway TGF-β signalingTGFBR1THBS1BMP4BMP2BMP8BRGMBACVR2ACDKN2BIFNGRPS6KB1SMURF1BAMBISMAD1SMURF2RBL1SMAD6FBN1TGIF2

Genes (18): IFNG, SMURF1, SMURF2, TGFBR1, CDKN2B, RGMB, SMAD6, TGIF2, FBN1, BMP2, BMP4, RBL1, ACVR2A, THBS1, RPS6KB1, BAMBI, BMP8B, SMAD1
Column: cancers-15-05086.nxml--Targets_1

Paper: PMC10605523
